Paper: PMC3334831
Source: Rummagene, which extracts columns of genes from supplementary tables. Genes are given as human symbols even where the study used another organism, and not in the table's order.

Column: main.pdf-7-Normal; main.nxml--Normal
Caption: there was no difference in amplification efficiency between these 6 rats (1.84 ± 0.0229, **Table 2**)  Mean amplification efficiencies (E) and slopes for different mRNAsChannelGAPDHTRESKTRAAKTREK1THIK1TREK2TASK1TASK3TASK2
Genes (9): GAPDH, KCNK10, KCNK13, KCNK18, KCNK2, KCNK3, KCNK4, KCNK5, KCNK9

Column: main.nxml--Gene
Genes (12): GAPDH, KCNA4, KCNK10, KCNK12, KCNK13, KCNK18, KCNK2, KCNK3, KCNK4, KCNK5, KCNK6, KCNK9

Column: main.nxml--Common_name
Genes (11): GAPDH, KCNK10, KCNK12, KCNK13, KCNK18, KCNK2, KCNK3, KCNK4, KCNK5, KCNK6, KCNK9
